Paper: PMC6620363
Gene lists read by software from the paper's tables and supplementary files (Rummagene). Names were converted to human gene symbols, whatever the organism studied; row order is not kept.

Column: mmc10.xls-list_final-Table_S5_Top_200_genes_with_the_highest_absolute_correlations_with_lncRNAs
Caption: Supplementary Table S5
Genes (198): A2M, ACOT13, ADAMTS6, AGR2, APOC1, APOE, AQP9, ARIH1, ASS1, ATF3, BRI3, BTBD6, BUD13, C1orf21, C3AR1, CALHM6, CBR1, CCDC12, CCDC43, CCL17, CCL3, CCR1, CD300A, CD34, CD52, CD70, CD93, CEBPD, CEBPE, CHIT1, CISH, COA3, COL1A1, COL1A2, CPEB4, CREBL2, CSNK1G3, CSRNP1, CSTF2T, CTLA4, CYB5A, CYTH3, DDIT3, DUSP1, EFCAB11, EIF2AK2, EXOSC6, F13A1, FAXDC2, FEM1C, FNBP1, FOS, FXYD2, GABARAP, GCDH, GDF15, GGT5, GNG7, GPBAR1, GSDME, GTPBP2, H1-10, H1-4, H1-5, H2AC12, H2AC19, H2AC7, H2AJ, H3-7, H3C3, H3C4, H3C7, H4C1, H4C14, H4C16, H4C3, HECTD4, HERC6, HGH1, HLA-DQB1, HLA-DRB1, HLX, HMHB1, HPS6, HPSE, HSH2D, IFIT1, IGFBP4, IKZF2, IL23A, IMPDH2, INTS5, ISCA2, ISG15, ITM2B, JUNB, KBTBD11, LDLRAD4, LGALS2, LIME1, LMO2, LRG1, LRRC70, LTB4R, MAP3K2, MDFI, MFSD8, MKKS, MRC1, MRPS27, MS4A1, MT-ATP8, MT-CO3, MTLN, MX1, NAPRT, NEGR1, NEURL1B, NKAP, NQO2, OAS1, OGFOD3, PCCA, PDCL, PDXP, PF4V1, PGP, PHF5A, PLD6, PLEKHF1, PLK2, POLM, PPIL1, PPM1D, PPM1F, PPT2, PRR14L, PRR29, PTP4A3, RAB14, RAB9A, RAG2, RAP1A, RAP2B, RCAN1, RGMA, RGS12, RHNO1, RNASE3, RNF139, RPL17-C18orf32, RPS10-NUDT3, RRP15, RTN1, SCO2, SDHC, SECTM1, SERTAD1, SH2B3, SIT1, SLC66A2, SLC6A19, SNX10, SOCS3, SPATS2L, SRGN, STAC, STX5, TACSTD2, TAF1D, TBC1D5, TBC1D8, TBP, TENT5C, TERF2, THAP11, TIGAR, TIMP2, TIPE2, TLR4, TLR8, TMED7, TMEM150B, TNFSF4, TPM2, TPSAB1, TPSB2, TRMT10C, TSN, USP18, VPREB1, WFS1, XBP1, ZBED1, ZBTB22, ZEB2, ZNF417, ZNF875

Column: mmc8.xls-all_TME_EXP_ADD_immuno_stimu_fo-Table_S3_Expression_matrix_of_tumor_microenvironment_and_immunostimulator_genes
Caption: Supplementary Table S3
Genes (143): ACKR1, CCL14, CCL17, CCL18, CCL2, CCL23, CCL28, CCL3, CCL3L3, CCL4, CCL4L2, CCL5, CCR1, CCR2, CCR4, CCR5, CCR6, CD27, CD274, CD28, CD40, CD40LG, CD48, CD70, CD80, CD86, CX3CR1, CXCL10, CXCL12, CXCL16, CXCL2, CXCL8, CXCL9, CXCR1, CXCR2, CXCR3, CXCR4, CXCR5, CXCR6, ENTPD1, ERBB2, FLT1, HDGF, ICOS, IFNAR1, IFNAR2, IFNGR1, IFNGR2, IGF1R, IGF2R, IGFBP2, IGFBP4, IGFBP5, IGFBP7, IL10, IL10RA, IL10RB, IL12RB1, IL13RA1, IL15, IL15RA, IL16, IL17RA, IL17RC, IL18, IL18R1, IL18RAP, IL1B, IL1R1, IL1R2, IL1RAP, IL21R, IL23A, IL27RA, IL2RA, IL2RB, IL2RG, IL32, IL3RA, IL4R, IL6R, IL6ST, IL7R, KLRK1, LTB, LTBR, MICA, MICB, MMP11, MMP14, MMP28, MMP8, MMP9, NT5E, PDGFRB, PVR, STING1, TGFB1, TGFBR1, TGFBR2, TGFBR3, TIMP1, TIMP2, TIMP4, TIPE1, TIPE2, TLR1, TLR4, TLR6, TLR7, TLR8, TMIGD2, TNF, TNFAIP1, TNFAIP2, TNFAIP3, TNFAIP6, TNFAIP8, TNFRSF10A, TNFRSF10B, TNFRSF10C, TNFRSF10D, TNFRSF13B, TNFRSF14, TNFRSF17, TNFRSF18, TNFRSF1A, TNFRSF1B, TNFRSF21, TNFRSF25, TNFRSF4, TNFRSF8, TNFRSF9, TNFSF10, TNFSF12, TNFSF13, TNFSF13B, TNFSF4, TNFSF8, TNFSF9, VEGFA, VEGFB, VSIR
